Paper: PMC13516314
Gene lists read by software from the paper's tables and supplementary files (Rummagene). Names were converted to human gene symbols, whatever the organism studied; row order is not kept.

Column: v1.xml-Table_2-Target_Gene
Genes (5): COL10A1, ACAN, COL1A1, B2M, COL2A1
